Paper: PMC4527697
Source: Rummagene, which extracts columns of genes from supplementary tables. Genes are given as human symbols even where the study used another organism, and not in the table's order.

Column: pone.0134853.s005.xls-Sheet1-geneSymbol
Caption: added. Seed nodes included: (i) the differentially expressed genes in antagomir-103/107-treated HLEKs (S2 and **S3**)  Genes that were downregulated by antago-103/107 treatment in HLEKs.(XLS)  Click here for additional data file
Genes (25): SEMA4B, EEF2K, STARD7, JAG1, ANTXR2, HSPA8, CNPY2, FBN2, ACKR3, TMEM43, IDH1, MAT2A, WDR4, TNFRSF21, GJB2, EHD1, ORC5, TNFRSF1A, HAS3, EIF5, UBN1, EFNB2, ABCB9, IRF1, PTP4A2

Column: pone.0134853.s004.xls-Sheet1-geneSymbol
Caption: database are added. Seed nodes included: (i) the differentially expressed genes in antagomir-103/107-treated HLEKs (**S2**)  Genes that were upregulated by antago-103/107 treatment in HLEKs.(XLS)  Click here for additional data file
Genes (85): PPP1R14C, SPRR1A, STK17B, RNASE7, SLC2A3, E2F7, C1orf74, C1orf116, KLF9, RHOB, RIPK2, C3orf52, H2AC19, TXNIP, H2AC20, CDKN2B, EIF1, ZFP36, PIM1, RNMT, HAPSTR1, PTGS2, YOD1, SERPINB2, IL24, HMOX1, HES4, DEPP1, PMAIP1, IRF6, ATF3, INO80C, CKS2, CSRP2, JUND, SPRR3, PHLDA1, OSER1, MAF, INSIG1, MIMS1, DUSP1, JUN, CRCT1, RRAGC, ATF4, ADRB2, CD55, RHPN2, SLC38A2, RALA, H2AC8, RND3, ZNF165, CITED2, DUSP5, MAFG, PIGA, MID1, STX3, AVPI1, PIP4P1, PPP1R15A, RNF19B, KCNK1, TSC22D2, CREB5, GRPEL2, DUSP10, LRATD2, KLF2, KLF6, MAFF, FAM131A, LIPG, TOB1, H2AC18, DKK1, RESF1, FSTL3, CRYBG2, ADAMTS1, UPP1, FOXO3, BRD2
